Gene lists read by software from the paper's tables and supplementary files (Rummagene). Names were converted to human gene symbols, whatever the organism studied; row order is not kept.

Genes (585): YAF2 ARHGAP15 DOCK4 FBXO11 GOLGA4 SYK SNAPC1 NEK7 AHNAK SNX29 ITFG1 CYRIB HLA-DRB5 DPYD RALA DIP2B RRP12 UBR5 IRAK2 CTBP2 OSBPL9 CDC42SE2 FCN1 UBE2E1 ELF1 ETV6 WARS1 DST GNA13 PHLDA1 ADAM10 MAP3K5 CCL4L2 CYBA ICAM3 CEP350 PPFIBP2 IPMK CCNY CUL3 ARID4B HPCAL1 MAP4K4 TRIP12 FOXO3 KLHL2 CUX1 MCL1 TAOK3 ZNF804A MCU S100A4 SIK2 PAPSS2 ARFGEF1 FNBP1 FCGRT FAM107B MBNL1 ABCC1 TCF7L2 KLHL5 PKN2 FBXO42 MAML2 A4GALT TMCC3 CEP170 NUMB LMBRD1 TNS3 ID2 PIK3CB ARIH1 PMAIP1 SH3KBP1 TBL1X ASH1L GPATCH8 ZHX2 REV3L TMEM176A H3-3A DENND1B UBAP1 TGFBR2 ZFAND6 CCL4 EPB41 QKI ARID2 COXFA4L3 TSPO CDKAL1 ARFGEF2 EGR1 RAB10 B4GALT5 RNF111 TAOK1 RNF24 EHMT1 ATG7 USP9X CCNL1 UQCR11 PPARG SOS1 NCOR1 USP25 TNRC6B CPVL ARHGAP26 MICU2 HMOX1 CYRIA CNOT4 ARSI SNTB1 NCOR2 HS2ST1 SRSF5 HECTD4 RNF130 SH3RF3 FOXO1 CHMP1B ARL15 AKAP13 MYO1F TUBA1A HCAR3 MKLN1 DNAAF9 MANBA GNB1 TUT4 PNP FLNB TRAK1 CERT1 NFAT5 FYN ARHGAP21 FAR1 PTPN12 TRERF1 RABGEF1 ABR ZEB2 CTNNBL1 MAP3K8 FAM168A TNKS EML4 VSIR PPP6R3 WDFY3 HIPK2 EIF2AK3 NSMCE2 RNF38 RBM47 KAT6B FOXK2 NRF1 LYN BCL2A1 UBASH3B FBXL20 ACSL4 TBC1D8 NRIP1 EPB41L3 MTMR3 GPRIN3 PELI1 AP3B1 DENND4C SCFD1 EVI5 ITGB2 CLASP1 DMXL2 LCOR IL6R RAPGEF2 CDC14A NT5C2 LIMS1 LPIN2 DUSP6 RAPGEF1 HIVEP2 RAB11FIP1 CRIP1 INPP4A PITPNA KDM6B GALNT7 GADD45B CDK14 MCTP1 ATXN1 MT-CYB STK10 H3-3B DDX5 FNDC3B GNG2 BTAF1 PICALM ALDH1A2 CMIP PPP1R15A IGF2R PCMTD1 NOCT ATP2A3 WWP2 FAM20C HSP90AB1 SPIN1 CD52 GRK3 CYP1B1 DUSP1 PPP1R12A ADIPOR2 DAPK1 STRN3 ABHD2 PRKCE POU2F1 IER3 SORL1 PTBP2 VPS13D SIK3 PAN3 NCOA1 VOPP1 AIF1 GPCPD1 SERF2 ADD3 PELI2 LGMN ARMH3 CXCL2 NCOA3 STIM1 MET XPR1 RGS1 ZNF148 TEX14 MAPRE2 GNAQ BIRC6 HERC1 SENP6 S100A11 USP34 CHST15 NEDD9 PLCL2 MAPK8 UBE2E3 SLC25A13 PDE4A SMURF1 MAN1A1 DNAJC1 GATAD2B FKBP5 CDR2 PLK3 PPP3CA AFTPH OLR1 JARID2 TBC1D2 SDC2 CD58 SERINC5 SMAD3 ERCC1 UBAC2 BRAF PLCB1 KDM4C PIK3R5 KYNU PSEN1 TXNDC11 SMG6 ITM2B KDM2A TET2 MAP2K4 MAP2K1 TXNIP PTK2B EMILIN2 SFMBT2 SGK3 DENND4A ELL2 ARHGAP10 SESTD1 JMJD1C ITPR1 CROCC GSTP1 MEF2A COG5 DENND5A CCL3L1 PPP2R2A PPM1B KDM6A CHD2 RGS2 IL1B RAP1A ELF2 PTPRJ MED13 ARL4A ACAP2 CELF2 RYBP EFR3A YTHDF3 APBB2 PTEN SLMAP NFKB1 PPARD SH3BGRL CCL3 SMCHD1 PRKCB CDYL FAM20A AREG UBE2E2 GSK3B VIM ATP2B1 FGD6 SLC23A2 KMT2C C9orf72 MGLL TSC22D3 PAFAH1B1 BRD4 TOP1 AMBRA1 S100A12 ANTXR2 FBXW11 ST3GAL1 FBXO34 SPIDR HIPK3 IFITM10 TANK MYO5A SERPINA1 DYRK1A STAG1 CCDC200 PHLPP1 PEAK1 RAB20 ANKRD17 SPIRE1 ZNF292 EEPD1 IFNAR2 NCEH1 KDM4B FOSB CD86 ZSWIM6 RAN MOB3B PHF21A RHBDL3 TCF12 ARF6 ZFAND3 GAB2 FBXW7 CLASP2 ERC1 OSBPL8 FNDC3A MIDN PITPNC1 MAP3K2 STX18 PACSIN2 PUM2 UBE2H MED13L RCOR1 CD14 UBC DHX34 PCSK5 IL1RN ANKRD11 GK RFX3 LST1 FAM222B EXTL3 TBC1D1 FNIP1 ADK CNOT2 VPS13B OPA1 PRKAG2 TYROBP NCF1 TMEM176B B2M SLC9A8 ESYT2 ARID1B JAK1 PID1 SRGAP1 SEC24B LITAF ACSL1 TRAF3 SLC4A7 OAZ1 PTGS2 JUN CLIP4 POR CFL1 NFKBIA DOCK5 PLAGL1 ITGA9 PRKCH EIF4G3 MAML3 SIPA1L1 BBX CCL7 ENSA NF1 MEF2C LDLRAD4 S100A9 KLF4 CYTH1 RASSF3 HNRNPU ERBIN ITCH PPFIA1 PIAS1 SLC8A1 TNFAIP2 SOD2 PLBD1 GRN CHST11 BCAR3 FLNA ZFP36 EMP3 CRADD CALM1 MRTFA SVIL SPAG9 IRAK3 ATP10A SHOC2 DOCK8 TAB2 SLC49A4 FOXN3 APP CBLB ADAM28 TNFRSF21 BTBD9 ALOX5AP MYO9B CAB39 IGF2BP2 LYZ FOS RASGEF1B AKT3 ATP11B SBF2 RICTOR UTY RREB1 SMURF2 NR3C1 FKBP1A MTSS1 CREBBP ATF6 PSTPIP2 MAP1LC3B ACTB CST3 ZMYM2 DNTTIP2 SLC9A7 SPPL3 UVRAG APBB1IP TENT4B KIF13B UBE2R2 ANKHD1 RAB7A ASAP1 FGD4 MAP4K3 HCK CFD SLC16A10 DHRS3 TRPS1 NR2C2 FNIP2 DDX60L IP6K1 SLC22A15 CAMK1D MYL6 TBL1XR1 RASAL2 COP1 KANSL1 MINK1 WIPF1 S100A8 PRELID1 HIP1 ABCA1 TRIO JUNB PDE4B TSC22D2 PCNX1 SAMSN1 PTPRC SOAT1 DOCK2 AGTPBP1 CTSS SERPINB2 ATP9B ATAD2B SSBP3 RFFL ZNRF1 FRS2 CXCL8 PBX3 VAV2 PLXDC2 TENT2 NOTCH2 NCOA2 RABEP1 PLEKHA2
Column: 41467_2025_60276_MOESM26_ESM.xlsx-Sheet1-Unnamed_14

Genes (297): GATAD2B PTGS2 DDX3X ELF1 LGALS3 RALGDS GABARAPL1 FGD4 PRKCB KDM6A RABGEF1 HPCAL1 SIPA1L1 DENND4C MCL1 ARHGAP26 TLE3 IL1B RAPGEF2 SESTD1 SPIDR SLC11A1 PICALM COP1 MALT1 TMEM176B GNB1 HIF1A PACSIN2 UBAP1 LYN DENND4A NFAT5 COG5 PPP6R3 NFKBIZ THBD ANKRD11 CHST15 LSP1 ANTXR2 BTG2 UBE2E1 CD63 DIAPH2 DOCK2 PIK3R5 CYTH4 EIF4G3 CD84 CXCL2 FOXN3 STAG1 CCDC200 RAB10 ASH1L LPP S100A8 CCNL1 KDM6B CD14 GAB2 RPS18 GBF1 YWHAH NR4A2 MAML3 ZFYVE16 UPP1 RCOR1 PLP2 ZFAND6 CYRIA TRABD THBS1 SLC2A3 CHMP1B MCEMP1 HCAR3 KDM2A FNDC3A NR3C1 ZNF791 PHACTR1 PPIF TEX14 MEF2A DPYD CDR2 S100A9 S100A11 CDKN1A QKI NT5C2 EXOC4 CUX1 HLA-DRB5 CRADD BOD1L1 PLXDC2 FNDC3B SIK3 FOSB SLMAP ARHGAP15 PHF20 CDK14 NDUFS5 ARL4C BCL2A1 VEGFA SH3RF3 SLC38A2 ANPEP IFI30 ARL4A WWP2 ATP11B PLAUR TMEM176A LRMDA RPS19 KLF6 CYRIB AGTPBP1 RAB7A CDC42SE2 CXCL8 OGDH CHST11 TUBA1A CREB1 HIPK2 RGCC MAP2K1 WDFY3 PID1 SOS2 CROCC TFRC ARIH1 MCTP1 GLUL NCOA2 FBXO34 ZBTB43 ARSI FOXO1 SLC25A37 EPB41L3 STK10 PRKCE ATG7 EVI5 BIRC6 NRIP1 CMIP TAOK3 SLC7A5 AMBRA1 KMT2C EXT1 GADD45B SFMBT2 KLF4 PLCG2 IER3 MYO9B EEPD1 RGS2 CAMK1D NFKBIA C9orf72 RAPGEF1 ARID2 PELI2 TRAF3 CSF3R DSE HBB HLA-DRB1 MGAT4A PPP3CA DNAJC1 ATAD2B CEP170 UBE2R2 JARID2 PLK3 ACSL1 FHOD1 TRIO SPPL3 NOTCH1 PPARD UBASH3B DOCK4 ABCA1 PTPRJ PDE4A C5AR1 VIM MYADM PITPNC1 UBR5 RAP1A RBM47 APBB1IP ERCC1 PAN3 CDKAL1 ACAP2 UBAC2 RGS1 DENND5A CTBP2 PLCB1 INPP4A MBNL1 TCF12 PLEC RYBP FOS ADIPOR2 PPP1R15A TNFRSF1B CD300LF MED13L KIF1B ABR CLK1 ELF2 MACROH2A1 PIAS1 MXD1 SOD2 MRTFA HSP90AA1 OSM GRN HMGB1 ZFAND3 SNX29 SRPK2 XPR1 ANKRD17 PNRC1 ATP9B ALOX5AP ZFP36 JUN SMAD3 MKLN1 SOCS3 COXFA4L3 DOCK8 YPEL5 ARL15 ELMO1 MINK1 SMURF2 ZSWIM6 DYRK1A FAM168A GNG2 STIM1 FBXO11 SAT1 BTBD9 MAP2K4 SRSF2 CXCR4 TCF7L2 NSMCE2 UBE2E2 SNX9 NCOA3 LGALS2 TNFAIP3 CD82 ARL5B SMURF1 IGF2BP2 SH3KBP1 SVIL ERC1 IVNS1ABP ETV6 TLE4 BRAF BTG1 RRP12 MAN1A1 FBXW7 S100A12 FCN1 COMMD6
Column: 41467_2025_60276_MOESM26_ESM.xlsx-Sheet1-Unnamed_19

Genes (136): DOCK4 OAZ1 RAB10 STK10 TUT4 BCAR3 LYN TEX14 ACSL4 PIK3R5 NUMB EIF4G3 RAPGEF1 CTSS NCF1 MYL6 JUN SH3RF3 PIAS1 CRIP1 G0S2 NT5C2 PHLDA2 B2M FNDC3B LCP1 LYZ ZSWIM6 CCL4L2 EGR1 FNIP1 MAP3K8 IL1B AUTS2 KLF10 BTBD9 SIPA1L1 LST1 PLBD1 SDC2 PAN3 CD36 METRNL S100A4 KYNU ATF3 SIK3 IRAK2 PRKAG2 HIPK2 SCPEP1 S100A8 RALA SERPINA1 MEF2A ABCG1 GAB2 S100A12 AHNAK PICALM CHST11 HPCAL1 SMAD3 CMIP GATAD2B TYMP FCN1 ARPC1B DHRS3 ASH1L PCNX1 CYRIB SH3BGRL CDC42SE2 SOD2 IRF2BP2 S100A9 CCL3L1 DENND5A KDM6A MYO9B TBL1XR1 PPFIBP2 PPARG EPB41L3 CYBB KMT2C IER3 AIF1 MARCKS ETV6 PTPRJ ABCA1 AOAH CAMK1D CYBA SGK1 RBM47 FOXO1 EEPD1 ST3GAL1 ITGB2 GRN GLUL CCR1 CHST15 CFD EIF4E CD52 PBX3 STAG1 NCOA3 CCL3 FCAR MKLN1 CUX1 ZFAND3 PACSIN2 UBE2R2 KANSL1 TMCC3 HLA-DRB1 PLCL2 ACTB CAPG TRAF3 PID1 UBC MAN1A1 DDX3X EGR2 RAB7A LENG8 LITAF SFT2D1 DUSP6
Column: 41467_2025_60276_MOESM26_ESM.xlsx-Sheet1-Unnamed_25

Genes (328): MALT1 NCOA3 VAV2 LST1 LGALS2 MINK1 WIPF1 ARPC1B MYO9B ATP2A3 ALOX5AP ZFAND3 MIDN ARL5B GAB2 IFNGR2 KDM2A NCF1 CYTH1 FOSB SPIDR SOCS3 TXNIP B4GALT5 SDC2 LYN TSPO DOCK5 MAN1A1 STAG1 MANBA MEF2A AMBRA1 LPIN2 VAV3 FBXO34 PBX3 MAML2 PDE4A PRKAG2 SNTB1 BRAF KIF13B ATP2B1 CNOT4 MAML3 ATP9B DNAAF9 FAM107B PIAS1 TANK TMEM176B KDM6A CTSZ NFKBIA BIRC6 ADK LIMS1 RUBCNL CFD OSM ARHGAP26 TRAF3 SRSF5 SLC9A7 UBE2R2 CHST11 PTPRJ SNX9 S100A8 CXCL16 SON ARID2 PRKCE ARL15 PLBD1 SLC49A4 ELF1 ASH1L MAPK1 SIPA1L1 RAPGEF1 FOXO1 CAMK1D RHBDL3 METRNL FOS PPP1R12A MKLN1 FCN1 LYZ CDC42SE2 NCOA2 EXTL3 RUNX1 DENND5A QKI ZFAND6 MET PROK2 CLIP4 ANKRD11 ATAD2B ANTXR2 SH3BGRL TIMP1 MT2A DSE WDFY3 RAP1A NCOR2 ST3GAL1 RAPGEF2 CRIP1 RASGEF1B TBL1XR1 GNAI2 MOB3B RAB7A MCUB PLAGL1 ACSL4 CDR2 NFAT5 TMCC3 ACAP2 UBAP1 DDIT4 EEPD1 CUX1 PAN3 UBASH3B KANSL1 SESTD1 CPVL TET2 SH3RF3 KLF4 GRN IRAK2 IFITM10 ZSWIM6 CHST15 DOCK8 TUBA1A FAR1 FBXL20 SIK3 DMXL2 SAMSN1 MCL1 FUS MED13 SFT2D2 FOXK2 PID1 RABGEF1 FOXO3 CHMP1B TRPS1 AHNAK JARID2 MAP4K4 PIK3CB KMT2C TRIO FAM168A PPARG CYRIB ARL8B EMILIN2 ASAP1 TNFAIP3 PIM3 FBP1 NEK7 HSP90B1 S100A9 MAP2K1 RAB20 GATAD2B RNF111 FBXW7 TUT4 TMEM176A SRRM2 SSBP3 ABCA1 TCF12 PRELID1 IL6R ARIH1 UBC TFDP1 KLF10 TAOK3 CSF2RA KYNU ATG7 CTBP2 PLCL2 RALA UBE2H NHERF1 PHACTR1 EIF4A3 HBB GRK3 ANKRD17 CLASP2 PLCB1 NR4A2 ASPH DOCK4 HIPK2 CYBA CREB1 HPCAL1 SPAG9 CD86 MRTFA UBE2E2 LITAF PTBP2 COP1 JUNB PITPNC1 CDKN2D TNFAIP2 PITPNA TALDO1 DENND4C ITGB2 PPFIBP2 AIF1 NT5C2 HNRNPU NUMB IGF2BP2 SELL EVI5 FNIP1 TBL1X GALNT7 PTK2B GSTP1 GNG2 PTPN12 PPP3CA TEX14 PTGES RBM47 DDX60L ARFGEF2 EPB41L3 GPCPD1 VOPP1 FNDC3A ZEB2 SLA AUTS2 MTSS1 SERPINA1 NF1 SLC16A10 POR AKAP13 PICALM GNA12 ATP11B CDK14 AGO2 EIF4G3 SSBP2 FCGRT ABR ELL2 ETV6 PCNX1 NFKB1 PPARD PAFAH1B1 MEF2C APRT PIK3R5 FNDC3B MAP4K3 RAB10 FAM20C PLXDC2 SIK2 EGR1 CD52 AMD1 OAZ1 PLEC WWP2 DUSP1 ZFP36 S100A4 RABEP1 GNB1 PELI2 PTGS2 CMIP SFMBT2 TRERF1 MED13L CTSS DHRS3 HIPK3 ABHD2 FGD4 BRD4 ADAM28 NR3C1 CYRIA NRIP1 FLNB HLA-DRB5 PACSIN2 SMAD3 CCNL1 STK10 TGFBR2 UBR5 VSIR SMURF2
Column: 41467_2025_60276_MOESM26_ESM.xlsx-Sheet1-Unnamed_31; 41467_2025_60276_MOESM28_ESM.xlsx-Sheet1-Unnamed_7

Genes (18): RCOR1 ZFAND6 FAR1 XPR1 KDM6A DPYD MED13L ARHGAP26 GAB2 SIK3 STK10 CAMK1D GATAD2B RBM47 ZFAND3 GLUL ATP2B1 PHF20
Column: 41467_2025_60276_MOESM26_ESM.xlsx-Sheet1-Unnamed_36

Genes (528): CYBA WDFY3 SLC23A2 PICALM GPCPD1 UBR5 TMEM65 EIF4G3 MON2 VAV1 AIF1 B2M PIP4K2A ANKRD17 GRK3 ATG7 RHOC TMCC1 SENP5 PPCDC SLC22A15 RUFY3 ZNRF2 EMILIN2 CREB1 OAZ1 EXOC4 AUTS2 JMJD1C SLCO3A1 ITPR2 CRADD TLE4 SMURF2 SBF2 USP15 ATP10A TRERF1 PLXDC2 RNF38 PSEN1 ZMIZ1 EML4 PPM1B SMAD3 KLHL5 UBAC2 PSME4 MTMR3 IL6R ARFGEF2 HIPK2 ATF6 UBE2E2 MAP4K4 PRKAG2 FNIP2 LCOR ATAD2B GPATCH8 RCOR1 GALNT7 LST1 USP25 FNIP1 CUL3 CDC14A CERT1 CMIP AP3S2 CCNY LMBR1 GATAD2B ETV6 MAP4K3 IGF2R PRLR GAB2 INPP4A ITCH ST3GAL1 RAB7A RAPGEF1 SPAG9 ELMO1 DIP2B GOLGA4 ZFAND3 MRTFA CHST15 SUSD1 STAG1 SH3RF3 PHLPP1 ATP9B PPP3R1 CDR2 MYL6 KLHL24 VPS13B CBLB SEMA3C FAM20A STX7 PBX3 VAV3 CDKAL1 CHD2 MYO9B ARHGAP15 VOPP1 EEPD1 ARSI PITPNC1 SESTD1 MGLL NR3C1 STXBP2 ANKRD6 EFR3A LPIN2 ABI1 NFATC3 BTBD9 CDK14 PPP3CA CD52 RAF1 RBM47 SFMBT2 XRN1 UBC MANBA SERINC5 FBXW11 TET2 MARCHF7 SERPINA1 CPEB3 REL S100A8 ARIH1 KYNU NEK7 LRMDA IRAK3 POU2F1 FGD6 IFI30 CDYL2 PLCL2 TBL1XR1 ARHGAP17 GAS7 RASA1 RAB8B TXNDC11 NIPBL TBC1D15 HTT SNX29 SPIRE1 ASAP1 TRAK1 ZNF407 TRPS1 USP47 MED13 USP34 MTSS1 PPP1R12A CRY1 DPYD ARL4A WIPF1 ATP11A LYN CELF1 STIM1 CDC42SE2 IFNAR2 ZEB2 RASSF3 NCOR1 FBXW7 RNGTT MED13L FAF1 ZNF148 TBC1D8 S100A6 UBE2E1 CEBPB FAM222B KLF4 ANKRD11 BCAR3 DENND4A BTAF1 NRF1 SLC25A13 RALA CD58 STK10 TEX14 FAM13B CYRIB PHF21A PRKCE WDFY2 YEATS2 S100A9 RABGEF1 SOS1 EVI5 CXCR4 PLAGL1 ARHGAP26 CLIP4 COP1 UBAP1 SLC9A7 MAFB H3-3B PACSIN2 MS4A7 NDUFB2 SNX9 SDC2 CELF2 B4GALT5 CD86 RASAL2 PFN1 MEF2C XPR1 QKI PELI1 ANKRD12 ARHGDIB FOS C2CD5 LPCAT3 CSRNP1 SHLD2 LIMS1 PIK3CB MYO1F PDE7A TAOK3 SMURF1 DAPK1 RABEP1 RAP1A PIK3R5 ERBIN NCEH1 CEP85L TGFBR2 ARPC1B PPM1L PTPRC HPCAL1 ARL15 CHKA CRIP1 PSME1 BRAF ELF1 SRSF5 MKLN1 PHF20 ANKDD1A TRAPPC9 DOCK2 OSBPL8 SLC49A4 ASH1L P2RY8 CTBP2 VIM DNAJC1 MYO5A TMEM131 DOCK8 SOCS3 MYO1E ZFAND6 PTPRJ TSNARE1 ACSL1 RICTOR DIAPH2 HIVEP2 RNF144B VAV2 ZBTB20 SSH2 SIPA1L3 LCORL SCFD1 FOXO1 MAPRE2 AKT3 GLUL NDUFA13 PPARG AGTPBP1 DNAAF9 FCN1 VPS53 TOP1 SPIDR RIC1 FNDC3A SH3KBP1 RC3H1 TRIP12 SMCHD1 ABR SEC24B UBE2R2 ADK RREB1 ATP2B1 RYBP LIMD1 RNF111 MARCKSL1 SLMAP TCF12 CDKN1A CYTH1 NT5C2 WWP2 MAP2K1 CUX1 ABCA1 USP9X DOCK5 MAPK1 UBASH3B PPP6R3 SSBP2 PPFIBP2 ARF6 FBXO11 PUM1 GNA12 MICU2 PLXNC1 FBXO34 SLC9A8 SYK ITGA4 DST MCL1 MBNL1 MAPK8 LGALS1 PLEKHA2 ARHGAP25 ZHX2 HELZ KDM2A JUNB DENND1B MEF2A GNAQ PAN3 CST3 GSK3B CNOT2 YAF2 CHST11 ACSL4 PTBP2 GNG2 PIK3CD MAP3K1 ALDH1A2 FNDC3B MBP HERC1 DENND5A CFD NAP1L1 CUL1 DYRK1A SGK3 NCOA1 NCOR2 RRAS SEL1L3 TENT2 RNF130 PTEN NFAT5 NSMCE2 KANSL1 PTK2B KLHL2 CD53 MAP3K5 OPA1 RAB20 SLC8A1 AGO3 LDLRAD4 SLC17A5 CREBBP ATXN1 SRP14 PCNX1 PELI2 CD109 FAM107B ZFP36 FOXK2 BIRC6 DENND4C ZSWIM6 NUMB MAP2K4 PLCB1 IP6K1 PTPN1 FYN SNTB1 ABHD2 SIPA1L1 EHMT1 PRKCB TANK FOXO3 SIK3 RNF24 RAB10 ARID1B ZNF644 PDE8A FAM20C TBL1X PITPNA MAN1A1 CAMK1D UVRAG S100A4 PI4KA LMBRD1 FBXL20 ABCC1 ARB2A APP STX18 CDKN2D SYNJ1 FNBP1 COG5 PAPSS2 RUNX1 FAR1 GBF1 PIAS1 ACAP2 HIPK3 NFKB1 PID1 FOSB ANKHD1 IPMK FOXN3 RPS26 FAM168A EIF4G2 USP6NL TRAF3 TCF7L2 TMEM176B LITAF CDK17 KDM6A JAZF1 TRIO ADD3 GATAD2A AKAP13 ARFGEF1 PAFAH1B1 TBC1D23 SRPK2 TSPO AMBRA1 ATP11B APBB1IP PUM2 MYCBP2 ARID2 MOB3B GNB1 CDKN1C CUL5 MCTP1 CYRIA IRAK2 KIF13B DOCK4 KMT2C NCOA2 CLASP2 NCOA3 ANTXR2 JARID2 TUBA1A CHD7 FCGR3A ADAM10 GPR137B MAML2 ESYT2 USP24 CTSS MALT1 DHRS3 S100A11 SAMSN1 SPPL3 KIF1B
Column: 41467_2025_60276_MOESM26_ESM.xlsx-Sheet1-Unnamed_42

Genes (136): BTBD9 TBL1XR1 OAZ1 SPIRE1 COP1 POU2F1 PPARG ABCC1 UBR5 PRKAG2 ZHX2 JUND PAFAH1B1 AKT3 ZFAND3 SMAD3 CHST11 CFD EIF4G3 SYK MBP SPRED2 RAB7A ARFGAP3 ATP2B1 MYO9B FNDC3B CDK14 JARID2 CD86 EML4 CDKN1C LRMDA SH3RF3 TAOK3 SOS1 ZEB2 PPM1L PTPRJ TCF12 RASSF3 ETV6 TXNIP RAB20 EEPD1 SLC49A4 KDM6A ASAP1 DST IPMK NCOA2 FOXO1 RBM47 CBLB RNF130 SLC8A1 NT5C2 SEMA3C PLCL2 LYN ARL15 PIK3R5 CUL1 ST3GAL1 S100A6 DPYD VSIR PAN3 REL VOPP1 SRSF5 PACSIN2 NFATC3 UBASH3B PTMA FOS PBX3 AIF1 CYTH1 DENND4C FNIP1 TEX14 STK10 MAN1A1 ITGAX PIAS1 B2M ATP9B GAB2 GPCPD1 STRN3 DYRK1A ATP11B ANKRD12 TNS3 DENND5A SBF2 CRADD ATP10A LST1 SMURF1 ADD3 UBE2R2 MAP4K4 PRKCE EMILIN2 HIPK2 CMIP CYRIB MED13L BRAF SLC7A1 AKAP13 SNX9 DOCK4 NFAT5 SIPA1L1 TRAF3 SLC25A13 TBC1D8 ZFP36 LAMTOR4 GOLGA4 NRF1 ARHGAP26 UBE2E2 CYRIA TRIO SIK3 ABCA1 FYN TLE4 FAM20A CRIP1 ZSWIM6 TCF7L2
Column: 41467_2025_60276_MOESM26_ESM.xlsx-Sheet1-Unnamed_48

Genes (11): BIRC6 SEC24B TNRC6B CMIP ORC2 RIC1 MCTP2 RPS26 TRAF3 TNRC6A SIK3
Column: 41467_2025_60276_MOESM27_ESM.xlsx-Sheet1-Unnamed_2

Genes (6): DNM2 ZSWIM6 ARHGEF7 KMT2C GALNT2 CBLB
Column: 41467_2025_60276_MOESM27_ESM.xlsx-Sheet1-Unnamed_8

Genes (120): KMT2C GNB1 UBAC2 RFTN1 ANTXR2 NME2 HLA-DRA UBR1 PPP1R16B TEX14 GRN ARID2 RPL15 NCOR1 GZMB ARHGAP15 CD74 HLA-DQA2 JUND ZFAND3 C12orf75 HIVEP1 ANKRD17 MSI2 TRIP12 TCF12 CYBA FBXO11 RUNX2 SERF2 BIRC6 MAPK1 CBLB FCER1G SIK3 KANSL1 KDM4B PIK3AP1 DENND5B GATAD2B CLASP1 CD2AP ARHGAP24 GALNT7 COP1 MAP2K4 AMBRA1 B2M YEATS2 PAFAH1B1 ARIH1 NT5C2 MAN2A1 AGPAT3 ETV6 JCHAIN TYROBP VIM UBE2E1 CDKAL1 ZNF254 AP3B1 ZFP36 ZNRF2 RPS24 UBE2E2 TYW1 TMSB10 TRAK1 XRCC5 HCST CHST11 HLA-DPA1 PLCB1 STAG1 S100A4 PLPP1 HELZ MEF2A PACSIN1 TEX2 TBL1XR1 TBC1D8 GBF1 COG5 OSBPL8 CREBBP JMJD1C PAN3 MX1 CYTH1 HLA-DRB5 DNAJC1 MKLN1 OAZ1 CERS6 RPS26 EIF1 GNPTAB STRBP PTPRS HTT RBM10 STIM1 NCOA1 GAB2 PPP6R3 ZEB1 AGO3 QKI FCHSD2 ANAPC10 BCAR3 PPP3CA TRRAP CDC42SE2 CDR2 CFL1 UBE2R2 CDYL
Column: 41467_2025_60276_MOESM28_ESM.xlsx-Sheet1-Unnamed_2

Genes (98): CYBA MKLN1 OSBPL8 ELF1 CALCRL RBM47 SH3RF3 CHST11 B2M AKAP13 GATAD2B MACO1 CNOT4 ITGB2 ZSWIM6 FBXW7 CSNK1A1 MRTFA CD52 CDK14 GSTP1 CBLB MAPRE2 ACTB ZFAND3 NEK7 PAFAH1B1 CYRIB ARPC1B UBE2R2 FCER1G RAPGEF1 PRELID1 HLA-DRB5 TBL1XR1 TUBA1B ARIH1 GNA12 CTSS NR3C1 S100A4 RAB10 CFL1 KDM6A PTK2 AIF1 MEF2C DNMBP S100A8 CHST15 GRN SH3BGRL3 MS4A6A PFN1 AMBRA1 SSBP2 LST1 GNG2 OAZ1 SIK3 ANKRD17 ARPC2 LYZ EMILIN2 IRAG2 IPMK RUNX2 GAB2 TEX14 MAP4K4 CDR2 DNAJC1 ARL15 PPARD NFE2L2 ST3GAL1 KMT2C SERF2 SYTL3 HLA-DQA2 SIPA1L1 BAZ1A ARSI BCAR3 RALA TFPI TRPS1 S100A9 SGK1 SLC25A13 PAM AUTS2 BANP CMIP ETV6 TCF12 BID MBP
Column: 41467_2025_60276_MOESM28_ESM.xlsx-Sheet1-Unnamed_13

Genes (330): SIK3 TANK H3-3B LYZ FKBP5 SPIDR PLXDC2 UQCR11 PDE4A MEF2A DOCK8 TRPS1 SHOC2 PIK3R5 RASSF3 TBL1XR1 DYRK1A RBM47 ZFAND6 ITCH NSMCE2 CREBBP PPARD CAMK2A SET ATP11B B3GNT5 FNBP1 TOP1 ADAM28 HS3ST3B1 KDM6A BRD4 GPRIN3 PIAS1 ETV6 NRF1 AFF1 ITGB2 SSBP3 PTPRJ GNG2 SEL1L3 CFL1 BRAF NCOA2 GSTP1 CD109 CDKAL1 EIF4G3 ZFPM1 GLG1 ATP9B SRRM2 TAOK3 PRELID1 RAP1B ENSA NUMB ARFGEF1 PLCL2 IL3RA RPS26 BIRC6 CRY1 TET2 MEF2C COTL1 GATAD2B LMBR1 ARSI ABTB3 ZSWIM6 LGMN DDX21 NRIP1 IRAG2 SESTD1 RAPH1 SIK2 NDUFA3 STX18 FNDC3B PLCB1 HSP90AB1 SIPA1L3 ARL15 RAB11A DOCK5 UBE2E2 MB21D2 PHLPP1 PRKCE MALT1 MAP2K4 STAG1 ABCC1 CNOT4 MRTFA ARID4B RREB1 FAM107B AGO2 ATP10A ITGA9 SYTL3 MAML3 SMCHD1 MBP UTY AP3B1 AUTS2 ARHGAP15 CUX1 PAN3 SLC41A2 CD86 FOXO3 NFAT5 CUL1 LMBRD1 TPM3 FNIP1 S100A4 DOP1A PPP3CA TMEM131 ZFP36 ELF1 MYO9B UBR5 FOXN3 CERS6 NEK7 MYO5A ASH1L DNAJC1 HIVEP1 SH3KBP1 KDM2A ACTB GPCPD1 CEP170 FOXO1 LST1 CDK14 HIVEP2 OSBPL3 PTBP2 MKLN1 PAM SDC2 TCF12 ABR SERF2 FBXO11 RALA CNOT6L DNMBP PIK3CB GAB2 DIP2B ICAM3 PAFAH1B1 PFN1 PLEKHA5 RAB8B PELI1 BANP RHBDL3 USP34 NR3C1 ANKRD17 SPPL3 CALCRL BBX IP6K1 JAZF1 RAPGEF2 AMBRA1 MACO1 TRAF3 GNA12 SNX9 ANTXR2 SMAD3 RAPGEF1 HERC1 PHF21A KMT2C BTBD9 PTK2B PHF20 ATP2B1 ANKRD11 CDR2 OSBPL8 ALOX5AP MAMLD1 SMURF2 CHST11 RFTN1 S100A9 ZFAND3 SLC9A7 RAB10 COP1 ST3GAL1 CYRIA PPFIA1 RNF111 UBE2R2 CEP85L SOS1 SAMSN1 UBAP1 TFPI ZNF148 CELF2 CDC42SE2 C9orf72 CALM1 GPR137B RAB11FIP1 FYN ZHX2 SH3BGRL MAP4K4 NCOA3 MAPRE2 POU2F1 MTHFD1L DENND4A MAPK8 MAN1A1 ACAP2 KYNU HECA FBXL20 HIPK3 CMIP GRK3 SFMBT2 IFITM2 TEX14 SERPINB9 FAM168A HIPK2 AKAP13 GALNT7 PACSIN2 PEAK1 PRKAG2 MBNL2 GPR132 ARHGAP10 KANSL1 CTBP2 WDFY3 ALCAM SEC24B LDLRAD4 REV3L DTNBP1 GBF1 OAZ1 NF1 RABGEF1 HLA-DRB5 RAB7A MAP2K1 CSF2RA DUSP1 GNB1 DOCK4 ATAD2B CUL3 CXXC5 EPB41L3 HLA-DQA2 DENND1B TNRC6A PICALM SIPA1L1 XPR1 BID EHMT1 FBXW7 TBC1D8 MON2 BCAR3 RAP1A TBL1X SSBP2 FER TRIO LCOR CAMK1D IQCJ-SCHIP1 CLASP2 DENND5A CBLB ARIH1 TRAK1 FAM193A HSP90B1 ARID2 RUNX2 ESYT2 SRPK2 ARPC1B CYRIB PLAGL1 AIF1 EMILIN2 ANAPC11 FOSB UBASH3B MOB3B CHST15 KLHL2 PCSK5 JARID2 MED13L MANBA STX5 FKBP1A IPMK LYN PELI2
Column: 41467_2025_60276_MOESM28_ESM.xlsx-Sheet1-Unnamed_19

Paper: PMC12125364 (part 4 of 4)
